Paper: PMC5434584
Gene lists read by software from the paper's tables and supplementary files (Rummagene). Names were converted to human gene symbols, whatever the organism studied; row order is not kept.

Column: 12889_2017_Article_4358.nxml--Interviewee_Identifier
Caption: A total of n = **3**  Characteristics of Drinkaware app users who completed an interviewA1A2B1B2C1C2C3C4C5C6C7C8C9C10C11C12C13C14C15C16C17
Genes (11): C12orf57, C2, C3, C4A, C5, C6, C7, C9, PLAC8, PLEKHM1, SUPT20H
